Paper: PMC11783400
Source: Rummagene, which extracts columns of genes from supplementary tables. Genes are given as human symbols even where the study used another organism, and not in the table's order.

Column: PRP2-13-e70069.nxml-TABLE_2-Transporter
Genes (5): SLC22A8, SLC47A1, SLCO1B3, ABCG2, SLCO1B1

Column: PRP2-13-e70069-s001.docx-0-CYPs
Genes (8): CYP2C9, CYP2D6, UGT1A3, CYP2C19, CYP2B6, CYP2C8, UGT1A1, CYP1A2
